Paper: PMC7058924
Source: Rummagene, which extracts columns of genes from supplementary tables. Genes are given as human symbols even where the study used another organism, and not in the table's order.

Column: mmc7.xlsx-Supplementary_Table_7A-Supplementary_Table_7_Dysregulated_genes_in_both_D10_MSCs_and_human_SCA1_cerebellum
Caption: Supplementary Table 7Dysregulated genes in both D10 MSCs and human SCA1 cerebellum. The table shows log2fold change for common DE genes in cells and disease tissue (n = 185) and enrichment analysis
Genes (181): ACSL4, ADGRL1, ANKRD13A, ANKRD9, ANXA5, ARHGDIA, ARIH1, ARL5A, ASNSD1, BCAR3, BMP1, BRWD3, C11orf58, CACYBP, CBX3, CCDC9B, CCNE2, CCPG1, CDKN1A, CEP95, CERCAM, CIAO1, CISD1, CKAP5, COL1A2, CREG1, CSK, CTSA, CUL3, CYGB, DACT3, DBN1, DCBLD2, DCHS1, DCP1A, DCTN6, DDR1, DDT, DEK, DERL2, DLC1, DNAJA1, DOCK1, DSTN, DUSP22, DUSP4, EFEMP1, EIF2S1, EIF2S2, EIF3E, ELL2, EPHB6, EZR, FAM117B, FAM171B, FCF1, FRMD6, GGCT, GNAI1, GOLGA5, GTF3C3, H2AZ1, HINT1, HLA-B, HLA-C, HMGB1, HMGB2, HPRT1, HSPD1, ID1, IDH3A, IDI1, INPP5F, ITGB5, ITGBL1, ITM2C, KCNAB2, KCNC4, KIAA1143, LAMB2, LIMS2, LRRC28, LRRN1, LTA4H, LXN, LYNX1, MCTS1, MEMO1, METTL2B, MNMIP1, MORC3, MPC2, MRPL21, MRPL30, MRPS31, MTMR6, MYO1C, NAP1L1, NDOR1, NDUFA6, NDUFA8, NEMP1, NFATC2IP, NFIL3, NIFK, NPAT, NSA2, NTM, NUBP1, NUDT21, OGT, PA2G4, PAIP1, PALLD, PAXBP1, PCNP, PDGFRB, PER1, PHF5A, PIK3C3, PLTP, PNP, PODXL, POLE3, PPAT, PRPF38B, PSMA1, PSMA2, PSME3, PSMG2, PTGES3, RNASEH2A, RNF217, RPL22, RPL30, RPS15A, RPS27, RPS3A, RPS6KA2, SART3, SCLT1, SEC24B, SEL1L3, SERTAD2, SF3B3, SGCB, SGCE, SH3YL1, SLC12A4, SLC19A2, SLC25A36, SLC2A3, SNRPA, SNX5, SOD2, SPOCK1, SRSF7, SSB, STAT2, STMN1, TBL1XR1, TEPSIN, TGFBR2, TMEM132A, TMEM184B, TRA2B, TRIM37, TRIM56, TRMT1, TSPAN13, TSPAN7, TXNDC5, UBE2B, UBE2N, USP49, VDAC3, VGF, WTAP, WWTR1, ZFAND6, ZNF414

Column: mmc9.xlsx-Sheet1-Unnamed_2
Caption: Supplementary Table 9Quantitative proteomics analysis (D10 vs D0) of ribosome components and associated proteins in LCC subnetwork. The table shows the accession number of each identified protein and the relevant gene name. For each protein identified per sample, it shows the number of unique peptides and the sequence coverage. It also includes absolute/relative iBAQ values and LQF values used for relative protein quantification. Protein abundance among D10 vs D0 sample groups is shown as a log2fold change
Genes (32): ATXN1, EIF2S1, EIF3E, EIF3L, FBL, RPL10A, RPL11, RPL22, RPL30, RPL35, RPL36, RPL37A, RPL38, RPL4, RPL6, RPL7, RPL7A, RPLP0, RPLP2, RPS13, RPS15A, RPS16, RPS21, RPS25, RPS27, RPS27A, RPS3, RPS3A, RPS4X, RPS6, RPS8, RPS9

Column: mmc1.xlsx-Supplementary_Table_1A-Unnamed_3
Caption: Supplementary Table 1List of proteins identified by MS in polyQ IIBs and functional enrichment analysis. The table shows the ID of identified protein groups and relevant gene name(s), fasta header(s) of protein(s) contained within the group, the total number of identified peptide sequences associated with the protein group and number of unique peptides associated with the protein group. It also shows protein sequence coverage of the identified protein and its molecular weight. For each protein, an intensity-based absolute quantification (iBAQ) value is shown. A protein's total intensity was divided by the number of theoretically observable tryptic peptides (between 6 and 30 amino acids in length). UPS standards were not spiked into the sample. All contaminants (trypsin, keratins from human skin) were filtered out from the protein list. Each remaining protein's iBAQ value was then divided by the sum of all non-contaminant iBAQ values and multiplied by 1e6 (ppm scale), generating a riBAQ value for each protein. Supplementary Table 1B shows enrichment analysis for the identified protein components of the polyQ IIBs. Supplementary Table 1C presents enrichment analysis and comparisons with similar studies reporting protein components of polyQ-expanded Httex1 inclusions
Genes (262): ACTN1, ACTN4, AHNAK, AKR1A1, ALDOA, ALDOC, ANKRD66, ANXA1, ANXA4, ANXA5, ANXA6, APP, ARF4, ARG1, ARHGAP4, ARSA, ASPH, ATP5F1A, ATP5F1B, AZGP1, B3GALT2, BASP1, CALD1, CALR, CALU, CANX, CAPZB, CASP14, CASP8AP2, CAT, CAVIN1, CCT5, CD59, CD63, CD99, CEP85, CKAP4, CLIC1, CLTC, CNN1, CNN2, CNPY2, COL12A1, COL1A1, COL1A2, COL3A1, COL6A1, COPB2, COTL1, CSRP1, CTSB, CTSD, CTSZ, CYB5R3, DBN1, DCD, DDOST, DPP4, DPYSL3, DSC1, DSG1, DSP, EEF1B2, EEF1D, EEF2, EMILIN1, ENO1, ERP44, FABP5, FKBP10, FLNA, FLNB, FLNC, FN1, FSCN1, GANAB, GAPDH, GBA1, GLS, GOLGB1, GOT2, GRN, GSN, GSTP1, GYG1, H4C1, HDLBP, HNRNPA1, HNRNPA2B1, HNRNPA3, HNRNPC, HSP90AB1, HSP90B1, HSPA5, HSPA9, HSPB1, HSPD1, HSPG2, IGFBP7, IKBIP, ITGB1, JUP, KPLCE, KPRP, LAMP1, LASP1, LDHA, LDHB, LGALS1, LMAN2, LMNA, LOXL2, LYZ, MAP1B, MAP4, MARCKS, MCFD2, MDH2, MIF, MSN, MYADM, MYH10, MYH9, MYL6, MYL9, MYOF, NES, NME1, NPC2, NPM1, NUCB1, P3H1, P4HA1, P4HA2, P4HB, PDIA3, PDIA4, PDIA6, PDLIM7, PEA15, PFN1, PGK1, PHGDH, PIP, PKM, PKP1, PLEC, PLIN3, PLOD2, PLP2, PPIA, PPIB, PRDX1, PRDX2, PRDX3, PRDX4, PRDX5, PRDX6, PRKCSH, PRKDC, PSAP, PSMA5, PSMB4, PSMC2, PSMD2, PTMA, PTMS, RAB14, RAB2A, RAB5C, RACK1, RAD23B, RCN1, RCN2, RCN3, RNH1, RPL11, RPL15, RPL18, RPL18A, RPL19, RPL24, RPL32, RPL4, RPL6, RPLP1, RPLP2, RPN2, RPS11, RPS14, RPS16, RPS18, RPS2, RPS25, RPS28, RPS3, RPS4X, RPS6, RPS7, RPS8, RPSA, RRBP1, RTN4, S100A10, S100A11, S100A14, S100A6, S100A8, S100A9, SASS6, SEC22B, SERBP1, SERPINB6, SERPINH1, SH3BGRL, SH3BGRL3, SLC7A5, SRSF2, SSR1, SSR4, STATH, STT3A, SURF4, SYNCRIP, SYPL1, TAGLN, TAGLN2, TGM2, TGM3, TGOLN2, THY1, TLN1, TMSB4X, TNC, TPI1, TPM1, TPM2, TPM3, TPM4, TRIP11, TTN, TUBB, TUBB3, TUBB6, TXN, TXNDC5, TXNRD1, UBA1, UCHL1, UTS2, VCL, VCP, VDAC1, VDAC2, VIM, WDR36, YBX1, YWHAB, YWHAE, YWHAG, YWHAZ, ZYX

Column: mmc1.xlsx-non_filtered_PGs_list-Gene_names
Genes (358): ACOT8, ACTN1, ACTN4, ADAMTS20, AHNAK, AKR1A1, ALB, ALDOA, ALDOC, ANKRD60, ANKRD66, ANO2, ANXA1, ANXA4, ANXA5, ANXA6, APP, ARF4, ARG1, ARHGAP4, ARHGAP5, ARID3A, ARSA, ASPH, ASXL1, ATP5F1A, ATP5F1B, AZGP1, B3GALT2, BASP1, BRSK1, CACFD1, CALD1, CALR, CALU, CANX, CAPZB, CASP14, CASP8AP2, CAT, CAVIN1, CCDC66, CCDC9B, CCT5, CD59, CD63, CD99, CEP290, CEP85, CFAP157, CHAD, CKAP4, CLIC1, CLTC, CNN1, CNN2, CNPY2, CNTNAP3, COL12A1, COL1A1, COL1A2, COL3A1, COL6A1, COPB2, COTL1, CSRP1, CTSB, CTSD, CTSZ, CWC22, CYB5R3, DBN1, DCD, DDHD2, DDOST, DNAH3, DPP4, DPYSL3, DSC1, DSG1, DSP, EEF1B2, EEF1D, EEF2, EME1, EMILIN1, ENO1, ERP44, FABP5, FAM47B, FBLN1, FGFR2, FHIP1A, FKBP10, FLG2, FLNA, FLNB, FLNC, FN1, FSCN1, FUT8, GANAB, GAPDH, GBA1, GIGYF1, GLS, GOLGB1, GOT2, GRID1, GRN, GSN, GSTP1, GYG1, H4C1, HAS3, HDHD5, HDLBP, HMBS, HNRNPA1, HNRNPA2B1, HNRNPA3, HNRNPC, HRNR, HSFY1, HSP90AB1, HSP90B1, HSPA4L, HSPA5, HSPA9, HSPB1, HSPD1, HSPG2, IGFBP7, IKBIP, ITGB1, ITIH2, JAK1, JUP, KIF20B, KIF22, KIF3C, KPLCE, KPRP, KRT1, KRT10, KRT14, KRT16, KRT17, KRT18, KRT2, KRT4, KRT5, KRT6A, KRT6B, KRT75, KRT77, KRT78, KRT8, KRT80, KRT84, KRT9, LAMP1, LASP1, LDHA, LDHB, LGALS1, LMAN2, LMNA, LOXL2, LRFN5, LRRC27, LYZ, MAP1A, MAP1B, MAP4, MAPK12, MARCKS, MCFD2, MDH2, MIF, MSN, MVB12B, MYADM, MYH10, MYH9, MYL6, MYL9, MYO18B, MYOF, NES, NFE2, NME1, NPC2, NPIPB9, NPM1, NUCB1, OCIAD2, P3H1, P4HA1, P4HA2, P4HB, PASD1, PDIA3, PDIA4, PDIA6, PDLIM7, PEA15, PFN1, PGK1, PHGDH, PIGN, PIP, PKM, PKP1, PLEC, PLIN3, PLOD2, PLP2, PNP, PPIA, PPIB, PRDX1, PRDX2, PRDX3, PRDX4, PRDX5, PRDX6, PRKCSH, PRKDC, PSAP, PSMA5, PSMB4, PSMC2, PSMD2, PTMA, PTMS, PUS7, RAB14, RAB2A, RAB5C, RACK1, RAD23B, RBM12, RCN1, RCN2, RCN3, RNH1, RPL11, RPL15, RPL18, RPL18A, RPL19, RPL24, RPL32, RPL4, RPL6, RPLP1, RPLP2, RPN2, RPS11, RPS14, RPS16, RPS18, RPS2, RPS25, RPS28, RPS3, RPS4X, RPS6, RPS7, RPS8, RPSA, RRBP1, RTN4, S100A10, S100A11, S100A14, S100A6, S100A8, S100A9, SASS6, SCGN, SCRN3, SEC22B, SERBP1, SERPINB6, SERPINH1, SH2B1, SH3BGRL, SH3BGRL3, SIK3, SLC12A9, SLC15A1, SLC25A37, SLC27A4, SLC38A12, SLC7A5, SMG1, SPICE1, SRSF2, SSR1, SSR4, STATH, STIL, STK33, STT3A, SURF4, SYCP1, SYNCRIP, SYPL1, TAGLN, TAGLN2, TGM2, TGM3, TGOLN2, THBS1, THY1, TLN1, TMSB4X, TNC, TPI1, TPM1, TPM2, TPM3, TPM4, TRIP11, TSHZ3, TTLL5, TTN, TUBB, TUBB3, TUBB6, TXN, TXNDC5, TXNRD1, UAP1L1, UBA1, UCHL1, UTS2, VCL, VCP, VDAC1, VDAC2, VENTX, VIM, WDR36, WEE1, WSCD1, WTAP, XRCC3, YBX1, YWHAB, YWHAE, YWHAG, YWHAZ, ZBTB35, ZNF585B, ZYX

Column: mmc8.xlsx-nodes-Unnamed_1
Caption: Supplementary Table 8Components of the LCC subnetwork formed by 328 proteins. For each gene (node), the table indicates log2fold change in D10 vs D0 Tet-On YFP-ATXN1(Q82) MSCs/SCA1 patient vs control human cerebellum and whether it was identified by MS in insoluble polyQ IIBs. It also indicates edges between nodes of the LCC
Genes (328): ABLIM1, ACD, ACOT9, ACSF2, ACTA2, ACTL6A, ADIPOR1, AFAP1, AIP, ALDH1A3, ALDH2, ANKRD13A, ANLN, ANXA1, ANXA5, ARHGDIA, ARHGDIB, ARIH1, ARL5A, ARRB1, ARRB2, ASAP1, ATF3, ATP5PO, ATXN1, BBS2, BCAR1, BCAR3, BMP1, BZW2, C1orf50, CACYBP, CALD1, CBX3, CBX6, CCDC120, CCDC137, CCN1, CCNA2, CCNE2, CCNK, CDC25B, CDKN1A, CERCAM, CIAO1, CKAP4, CKAP5, CLK2, COL1A2, CORO1B, COX5B, CRELD2, CRLF1, CSK, CSNK2A1, CSRP2, CTSA, CUL3, CUL4A, DBN1, DCHS1, DCLRE1B, DCTN6, DDX56, DEK, DERL2, DKK3, DLC1, DNAJA1, DNAJB5, DOCK1, DOCK7, DOT1L, DSTN, DUSP14, DUSP22, EEF1B2, EFEMP2, EFS, EGLN1, EIF2B1, EIF2S1, EIF2S2, EIF3E, EIF3L, EIF4G3, ELP1, EMILIN1, ENO1, ERGIC1, ESD, ETFA, EXOC3, EZR, FABP3, FAIM2, FBL, FCF1, FHOD3, FRMD6, FYTTD1, GALK1, GLUL, GNAI1, GNG2, GOLGA5, GREB1, GTF3C3, H2AZ1, H2BC12, HINT1, HMGB1, HMGB2, HPRT1, HSD17B14, HSPD1, HTRA1, IDH3A, IER2, ITGA6, ITGAV, ITGB1, ITGB5, KCNAB2, KCNC4, KLHL5, LAMB2, LAMP1, LAPTM5, LETMD1, LGALS9, LIMS2, LMO4, LPCAT1, LRRC28, LUC7L, LYPLA1, MACROH2A2, MAD1L1, MAK16, MAP7D1, MAPK8IP3, MBD1, ME1, MED28, MEMO1, MGMT, MMP14, MORC3, MRPL11, MRPL21, MRPS31, MTMR6, MYADM, MYO1C, NAP1L1, NCKIPSD, NDUFA6, NDUFA8, NDUFAB1, NDUFB6, NEDD4L, NEFH, NET1, NFATC2IP, NFE2L1, NFIL3, NOLC1, NOP2, NPAT, NSD2, NTAQ1, NUBP1, NUCB1, NUDT21, NUP93, OGT, OS9, OSTM1, OXSM, P4HA2, PA2G4, PAIP1, PALLD, PBXIP1, PCNP, PDGFRA, PDGFRB, PELO, PFAS, PHF23, PHF5A, PHLPP1, PIK3C3, PKN3, PLAT, PLD3, PLK1, PLSCR4, PLXNB2, PMVK, PODXL, PODXL2, POLE, POLR1C, POP7, POR, PPAT, PRKAR1B, PRKCD, PRPF38B, PSMA1, PSME3, PSMG2, PTGES3, PTK7, PXN, RAB9A, RACGAP1, RAPGEF2, RASD1, RASIP1, RBMS2, RERE, RFC2, RGS19, RNASEH2A, RNASEH2C, RNF130, RNF217, RNPC3, RPL10A, RPL11, RPL22, RPL30, RPL35, RPL36, RPL37A, RPL38, RPL4, RPL6, RPL7, RPL7A, RPLP0, RPLP2, RPS13, RPS15A, RPS16, RPS21, RPS25, RPS27, RPS27A, RPS3, RPS3A, RPS4X, RPS6, RPS6KA2, RPS8, RPS9, S100A6, S1PR1, SART3, SCLT1, SDC1, SEC24B, SERPINE2, SERPINH1, SF3B3, SH3BGRL3, SIVA1, SLC12A4, SLC29A1, SNAI1, SNRPA, SNX5, SOD1, SOD2, SORBS1, SPP1, SPRY2, SRSF4, SRSF7, SSB, STK11, STMN1, STRAP, STX1A, STX2, SUMO2, SYT11, TAF4, TARS2, TCTA, TGFBR2, TMEM132A, TMEM165, TMEM231, TMEM70, TMX1, TNS3, TOM1, TRA2B, TRAF2, TRIM37, TRMT1, TSLIG3A, TSPAN18, TSPAN7, TXNDC5, UBE2B, UBE2N, UBXN11, ULBP2, VANGL2, VAT1, VMA22, VWCE, WASHC3, WDR5, WWTR1, ZFAND6, ZMAT5, ZMYM3, ZNF395, ZNF589, ZNF804A, ZNRF1, ZYX
